Source: Rummagene, which extracts columns of genes from supplementary tables. Genes are given as human symbols even where the study used another organism, and not in the table's order.

Genes (529): ABCB7, ABCD1, ACE2, ACOT9, ACSL4, ADGRG2, AFF2, AIFM1, ALG13, AMER1, AMMECR1, AMOT, ANOS1, AP1S2, APEX2, APLN, APOO, APOOL, AR, ARAF, ARHGAP4, ARHGAP6, ARHGEF6, ARHGEF9, ARMCX1, ARMCX2, ARMCX3, ARMCX4, ARMCX5, ARMCX5-GPRASP2, ARMCX6, ARSD, ARSF, ARSL, ASB11, ASB12, ASB9, ATG4A, ATP11C, ATP2B3, ATP6AP1, ATP6AP2, ATP7A, ATRX, AVPR2, BCAP31, BCLAF3, BCOR, BCORL1, BEX1, BEX2, BEX3, BEX4, BEX5, BGN, BMX, BRCC3, BRWD3, BTK, CACNA1F, CAPN6, CASK, CCDC120, CCDC22, CCNB3, CCNQ, CD99L2, CDK16, CDKL5, CENPI, CEP290, CETN2, CFP, CHIC1, CHM, CHRDL1, CHST7, CITED1, CLCN4, CLCN5, CLDN2, CLIC2, CLTRN, CMC4, CNKSR2, COL4A5, COL4A6, COX7B, CSTF2, CTPS2, CUL4B, CXorf38, CYBB, CYSLTR1, DCAF12L1, DCAF12L2, DCX, DDX3X, DIAPH2, DIPK2B, DKC1, DLG3, DMD, DNASE1L1, DOCK11, DRP2, DUSP9, DYNLT3, EBP, EDA, EDA2R, EFHC2, EFNB1, EGFL6, EIF1AX, EIF2S3, ELF4, ELK1, EMD, ENOX2, EOLA1, EOLA2, ERAS, EZHIP, F8, F8A1, FAAH2, FAM120C, FAM133A, FAM199X, FAM3A, FAM50A, FANCB, FATE1, FGD1, FGF13, FHL1, FLNA, FMR1, FOXO4, FOXP3, FRMD7, FRMPD3, FRMPD4, FTSJ1, FUNDC1, FUNDC2, G6PD, GAB3, GABRA3, GABRE, GABRQ, GCNA, GDI1, GDPD2, GEMIN8, GJB1, GK, GLA, GLOD5, GLRA2, GNL3L, GPC3, GPC4, GPKOW, GPM6B, GPR101, GPR143, GPR173, GPR34, GPRASP1, GRIA3, GRIPAP1, GSPT2, GYG2, HAUS7, HCCS, HCFC1, HDAC6, HDAC8, HDX, HEPH, HMGB3, HMGN5, HNRNPH2, HPRT1, HS6ST2, HSD17B10, HTATSF1, HUWE1, IDH3G, IDS, IGBP1, IGSF1, IKBKG, IL13RA1, IL13RA2, IL1RAPL1, IL2RG, INTS6L, IQSEC2, IRAK1, ITGB1BP2, ITM2A, JADE3, KANTR, KCND1, KCNE5, KDM5C, KDM6A, KLF8, KLHL13, KLHL15, KLHL34, KLHL4, KRABD4, L1CAM, LAGE3, LAMP2, LANCL3, LAS1L, LDOC1, LONRF3, LPAR4, LRCH2, MAGEC3, MAGED1, MAGED2, MAGEE1, MAGEE2, MAGEH1, MAGIX, MAGT1, MAMLD1, MAOA, MAOB, MAP3K15, MAP7D2, MAP7D3, MBNL3, MBTPS2, MCF2, MECP2, MED12, MED14, MID1, MID1IP1, MID2, MMGT1, MORC4, MORF4L2, MOSPD1, MOSPD2, MPP1, MSL3, MSN, MTCP1, MTM1, MTMR1, MTMR8, MXRA5, NAA10, NALF2, NAP1L2, NAP1L3, NBDY, NDP, NDUFA1, NDUFB11, NEXMIF, NHS, NHSL2, NKAP, NKRF, NLGN3, NLGN4X, NLRP2B, NONO, NR0B1, NRK, NSDHL, NUDT10, NUDT11, NUP62CL, NXT2, NYX, OCRL, OFD1, OGT, OPHN1, OTUD5, PABIR2, PABIR3, PABPC1L2A, PABPC1L2B, PABPC5, PAK3, PBDC1, PCDH19, PCSK1N, PCYT1B, PDHA1, PDK3, PDZD11, PDZD4, PFKFB1, PGK1, PGRMC1, PHEX, PHF6, PHF8, PHKA1, PHKA2, PIGA, PIM2, PIN4, PIR, PJA1, PLP1, PLP2, PLS3, PLXNA3, PLXNB3, PNCK, PNMA3, PNMA6A, PNPLA4, POLA1, PORCN, POU3F4, PPEF1, PPP1R3F, PQBP1, PRAF2, PRDX4, PRICKLE3, PRKX, PRPS1, PRPS2, PRRG1, PRRG3, PSMD10, PTCHD1, PUDP, PWWP3B, RAB33A, RAB39B, RAB41, RAB9A, RAB9B, RADX, RAI2, RAP2C, RBBP7, RBM10, RBM3, RBM41, RBMX, RBMX2, RENBP, REPS2, RGN, RIBC1, RLIM, RNF113A, RNF128, RP2, RPGR, RPL10, RPL39, RPS4X, RPS6KA3, RPS6KA6, RRAGB, RTL5, RTL8A, RTL8B, RTL8C, RTL9, SASH3, SAT1, SCML1, SCML2, SEPTIN6, SH3BGRL, SH3KBP1, SHROOM2, SHROOM4, SLC10A3, SLC16A2, SLC25A14, SLC25A43, SLC25A5, SLC25A53, SLC35A2, SLC38A5, SLC6A8, SLC9A6, SLC9A7, SLITRK2, SLITRK4, SMARCA1, SMC1A, SMIM10, SMIM10L2A, SMIM10L2B, SMPX, SMS, SNX12, SOWAHD, SOX3, SPIN2A, SPIN2B, SPIN3, SPIN4, SRPK3, SRPX, SRPX2, SSR4, STAG2, STARD8, STEEP1, STK26, STS, SUV39H1, SYAP1, SYN1, SYP, SYTL4, TAB3, TAF1, TAF9B, TBC1D25, TBC1D8B, TBL1X, TCEAL1, TCEAL2, TCEAL3, TCEAL4, TCEAL5, TCEAL6, TCEAL7, TCEAL8, TCEAL9, TCEANC, TENM1, TFE3, THOC2, TIMM17B, TIMM8A, TIMP1, TKTL1, TLR7, TMEM164, TMEM185A, TMEM187, TMEM255A, TMEM35A, TMEM47, TMLHE, TMSB15B, TMSB4X, TRAPPC2, TREX2, TRMT2B, TRO, TRPC5, TSC22D3, TSPAN6, TSPAN7, TSPYL2, TSR2, TXLNG, UBA1, UBE2A, UBL4A, UBQLN2, UPF3B, UPRT, USP11, USP27X, USP51, USP9X, UTP14A, UXT, VBP1, VCF2, VMA21, VSIG4, WAS, WDR13, WDR44, WDR45, WNK3, WWC3, XG, XIAP, XK, XKRX, XPNPEP2, YIPF6, YY2, ZBTB33, ZC3H12B, ZC4H2, ZCCHC12, ZCCHC18, ZDHHC15, ZDHHC9, ZFP92, ZFX, ZIC3, ZMAT1, ZMYM3, ZNF157, ZNF182, ZNF185, ZNF275, ZNF280C, ZNF41, ZNF449, ZNF630, ZNF674, ZNF711, ZNF75D, ZNF81, ZRSR2, ZXDA, ZXDB
Column: 41467_2022_30352_MOESM3_ESM.xlsx-Supplementary_Data_3-Supplementary_Data_3_TPM_values_of_X-linked_genes_in_Human
Caption: [Monodelphis domestica], using prototherian (monotreme) species (platypus [Ornithorhynchus anatinus] and echidna [Tachyglossus aculeatus]) as outgroups7,7**1**  Supplementary Data 1-12

Genes (512): ABCB7, ABCD1, ACE2, ACOT9, ACSL4, ADGRG2, AFF2, AGTR2, AIFM1, AKAP17A, ALG13, AMER1, AMMECR1, AMOT, ANOS1, AP1S2, APEX2, APLN, APOO, APOOL, AR, ARAF, ARHGAP4, ARHGAP6, ARHGEF6, ARHGEF9, ARL13A, ARMCX1, ARMCX2, ARMCX3, ARMCX4, ARMCX5, ARMCX6, ARSD, ARSF, ARSL, ASB11, ASB12, ASB9, ASMTL, ATG4A, ATP11C, ATP2B3, ATP6AP1, ATP6AP2, ATP7A, ATRX, AVPR2, BCAP31, BCLAF3, BCOR, BCORL1, BEX1, BEX2, BEX3, BEX4, BEX5, BGN, BMX, BRCC3, BRWD3, C1GALT1C1, CA5B, CACNA1F, CAPN6, CASK, CCDC120, CCDC160, CCDC22, CCNB3, CCNQ, CD99L2, CDK16, CDKL5, CENPI, CETN2, CFP, CHIC1, CHM, CHRDL1, CHST7, CITED1, CLCN4, CLCN5, CLDN2, CLIC2, CLTRN, CNKSR2, COL4A5, COL4A6, COX7B, CSF2RA, CSTF2, CTPS2, CUL4B, CXCR3, CYBB, CYSLTR1, DACH2, DCAF12L2, DCX, DDX3X, DHRSX, DIAPH2, DKC1, DLG3, DMD, DMRTC1B, DNASE1L1, DOCK11, DRP2, DUSP9, DYNLT3, EBP, EDA, EFHC2, EFNB1, EIF1AX, EIF2S3, ELF4, ELK1, EMD, ENOX2, F8, F9, FAAH2, FAM120C, FAM133A, FAM156B, FAM199X, FAM50A, FGD1, FGF13, FHL1, FLNA, FMR1, FOXP3, FRMD7, FRMPD3, FRMPD4, FTSJ1, FUNDC1, FUNDC2, GAB3, GABRA3, GABRE, GCNA, GDI1, GDPD2, GEMIN8, GK, GLA, GLOD5, GLRA2, GLUD2, GNL3L, GPC3, GPC4, GPKOW, GPM6B, GPR143, GPR173, GPR174, GPR34, GPRASP1, GPRASP2, GPRASP3, GRIA3, GRIPAP1, GSPT2, GTPBP6, GYG2, HAUS7, HCCS, HCFC1, HDAC6, HDAC8, HDX, HEPH, HMGB3, HMGN5, HNRNPH2, HPRT1, HS6ST2, HSD17B10, HTATSF1, HUWE1, IDH3G, IDS, IGBP1, IGSF1, IL13RA1, IL13RA2, IL2RG, INTS6L, IQSEC2, ITM2A, JADE3, KCND1, KCNE5, KDM5C, KDM6A, KLF8, KLHL13, KLHL15, KLHL34, KLHL4, KRABD4, L1CAM, LAGE3, LAMP2, LANCL3, LAS1L, LDOC1, LHFPL1, LONRF3, LRCH2, MAGEC3, MAGED1, MAGED2, MAGEE1, MAGEE2, MAGEH1, MAGIX, MAGT1, MAMLD1, MAOA, MAOB, MAP3K15, MAP7D2, MAP7D3, MBNL3, MBTPS2, MCF2, MCTS1, MECP2, MED12, MED14, MID1, MID1IP1, MID2, MMGT1, MORC4, MORF4L2, MOSPD1, MOSPD2, MPP1, MSL3, MSN, MTCP1, MTM1, MTMR1, MTMR8, MXRA5, NAA10, NALF2, NAP1L2, NAP1L3, NDP, NDUFA1, NDUFB11, NEXMIF, NHS, NHSL2, NKAP, NKRF, NLGN3, NLGN4X, NOX1, NRK, NSDHL, NUP62CL, NXF3, NXT2, NYX, OCRL, OFD1, OGT, OPHN1, OTC, P2RY8, PABIR2, PABIR3, PABPC1L2A, PABPC5, PAK3, PBDC1, PCDH19, PCSK1N, PCYT1B, PDHA1, PDK3, PDZD11, PDZD4, PFKFB1, PGK1, PGRMC1, PHEX, PHF6, PHF8, PHKA1, PHKA2, PIGA, PIN4, PIR, PJA1, PLCXD1, PLP1, PLP2, PLS3, PLXNA3, PLXNB3, PNCK, PNMA3, PNMA5, PNPLA4, POF1B, POLA1, PORCN, POU3F4, PPEF1, PPP1R3F, PQBP1, PRAF2, PRDX4, PRICKLE3, PRKX, PRPS1, PRPS2, PRRG1, PRRG3, PSMD10, PTCHD1, PUDP, PWWP3B, RAB33A, RAB39B, RAB40A, RAB41, RAB9A, RAB9B, RAI2, RAP2C, RBBP7, RBM10, RBM3, RBM41, RBMX, RBMX2, RENBP, REPS2, RGN, RIBC1, RIPPLY1, RLIM, RNF113A, RNF128, RP2, RPGR, RPL10, RPL36A, RPL39, RPS4X, RPS6KA3, RPS6KA6, RRAGB, RTL5, RTL8A, RTL8B, RTL9, SAGE1, SASH3, SAT1, SCML1, SCML2, SEPTIN6, SERPINA7, SH2D1A, SH3BGRL, SHROOM2, SHROOM4, SLC10A3, SLC16A2, SLC25A14, SLC25A43, SLC25A5, SLC25A53, SLC35A2, SLC38A5, SLC9A6, SLC9A7, SLITRK2, SLITRK4, SMARCA1, SMC1A, SMIM10, SMPX, SMS, SNX12, SPIN3, SPIN4, SPRY3, SRPK3, SRPX, SRPX2, SSR4, STAG2, STARD8, STK26, STS, SUV39H1, SYAP1, SYN1, SYP, SYTL4, SYTL5, TAB3, TAF1, TAF9B, TBC1D25, TBC1D8B, TBL1X, TCEAL1, TCEAL2, TCEAL3, TCEAL4, TCEAL6, TCEAL7, TCEAL8, TCEAL9, TCEANC, TENM1, TFE3, THOC2, TIMM17B, TIMP1, TKTL1, TLR7, TLR8, TMEM164, TMEM185A, TMEM255A, TMEM35A, TMEM47, TMLHE, TMSB15A, TMSB4X, TRAPPC2, TREX2, TRMT2B, TRO, TRPC5, TSC22D3, TSPAN6, TSPAN7, TSPYL2, TSR2, TXLNG, UBA1, UBE2A, UBL4A, UBQLN2, UPF3B, UPRT, USP11, USP27X, USP9X, UTP14A, UXT, VAMP7, VBP1, VCF2, VEGFD, VMA21, VSIG4, WAS, WDR13, WDR44, WDR45, WNK3, WWC3, XG, XIAP, XK, XKRX, XPNPEP2, YIPF6, YY2, ZBED1, ZBTB33, ZC3H12B, ZC4H2, ZCCHC12, ZCCHC18, ZDHHC15, ZDHHC9, ZFP92, ZFX, ZIC3, ZMAT1, ZNF182, ZNF185, ZNF275, ZNF280C, ZNF449, ZNF630, ZNF674, ZNF711, ZNF75D, ZNF81, ZRSR2, ZXDA
Column: 41467_2022_30352_MOESM3_ESM.xlsx-Supplementary_Data_4-Supplementary_Data_4_TPM_values_of_X-linked_genes_in_Chimp
Caption: [Monodelphis domestica], using prototherian (monotreme) species (platypus [Ornithorhynchus anatinus] and echidna [Tachyglossus aculeatus]) as outgroups7,7**1**  Supplementary Data 1-12

Genes (538): ABCB7, ABCD1, ACE2, ACOT9, ACSL4, ADGRG2, AFF2, AGTR2, AIFM1, AKAP14, AKAP17A, ALAS2, ALG13, AMER1, AMMECR1, AMOT, ANOS1, AP1S2, APEX2, APLN, APOO, APOOL, AR, ARAF, ARHGAP36, ARHGAP4, ARHGAP6, ARHGEF6, ARHGEF9, ARMCX1, ARMCX2, ARMCX3, ARMCX4, ARMCX5, ARMCX6, ARSD, ARSF, ARSL, ARX, ASB9, ASMTL, ATG4A, ATP11C, ATP2B3, ATP6AP1, ATP6AP2, ATP7A, ATRX, ATXN3L, AVPR2, BCAP31, BCLAF3, BCOR, BCORL1, BEX1, BEX2, BEX3, BEX4, BEX5, BGN, BMX, BRCC3, BRWD3, BTK, C1GALT1C1, CA5B, CACNA1F, CAPN6, CASK, CCDC120, CCDC160, CCDC22, CCNQ, CD99, CD99L2, CDK16, CDKL5, CENPI, CENPVL3, CETN2, CFP, CHIC1, CHM, CHRDL1, CHST7, CITED1, CLCN4, CLCN5, CLDN2, CLIC2, CLTRN, CMC4, CNKSR2, COL4A5, COL4A6, CSTF2, CTPS2, CUL4B, CXCR3, CYSLTR1, DCX, DDX3X, DHRSX, DIAPH2, DKC1, DLG3, DMD, DNASE1L1, DOCK11, DRP2, DUSP9, DYNLT3, EBP, EDA, EFHC2, EFNB1, EGFL6, EIF1AX, EIF2S3, ELF4, ELK1, ENOX2, ERAS, ERCC6L, F8, F9, FAAH2, FAM120C, FAM133A, FAM199X, FAM3A, FAM50A, FAM9A, FANCB, FATE1, FGD1, FGF13, FHL1, FMR1, FOXO4, FOXP3, FRMD7, FRMPD3, FRMPD4, FTSJ1, FUNDC1, FUNDC2, G6PD, GAB3, GABRA3, GABRE, GABRQ, GCNA, GDI1, GDPD2, GEMIN8, GJB1, GK, GLA, GLOD5, GLRA2, GLUD2, GNL3L, GPC3, GPC4, GPKOW, GPM6B, GPR143, GPR173, GPR174, GPR34, GPRASP1, GPRASP2, GPRASP3, GRIA3, GRIPAP1, GRPR, GSPT2, GYG2, HAUS7, HCFC1, HDAC6, HDAC8, HDX, HEPH, HMGB3, HMGN5, HNRNPH2, HPRT1, HS6ST2, HSD17B10, HTATSF1, HTR2C, HUWE1, IDH3G, IDS, IGBP1, IGSF1, IKBKG, IL13RA1, IL13RA2, IL2RG, IL3RA, IL9R, INTS6L, IQSEC2, IRAK1, ITGB1BP2, ITM2A, JADE3, KCND1, KCNE5, KDM5C, KDM6A, KIF4A, KLF8, KLHL13, KLHL15, KLHL34, KLHL4, KRABD4, L1CAM, LAGE3, LAMP2, LAS1L, LDOC1, LHFPL1, LONRF3, LPAR4, LRCH2, MAGEC1, MAGED1, MAGEE1, MAGEE2, MAGEH1, MAGIX, MAGT1, MAMLD1, MAOA, MAOB, MAP3K15, MAP7D2, MAP7D3, MBNL3, MBTPS2, MCF2, MCTS1, MECP2, MED12, MED14, MID1, MID1IP1, MID2, MMGT1, MORC4, MORF4L2, MOSPD1, MOSPD2, MPP1, MSL3, MSN, MTCP1, MTM1, MTMR1, MTMR8, MXRA5, NAA10, NAP1L2, NAP1L3, NBDY, NDP, NDUFA1, NDUFB11, NEXMIF, NHS, NHSL2, NKAP, NKRF, NLGN3, NLGN4X, NONO, NOX1, NR0B1, NRK, NSDHL, NUP62CL, NXT2, OCRL, OFD1, OGT, OPHN1, OTC, OTUD5, P2RY8, PABIR2, PABIR3, PABPC1L2A, PABPC5, PAGE5, PAK3, PBDC1, PCDH11X, PCDH19, PCSK1N, PCYT1B, PDHA1, PDK3, PDZD11, PDZD4, PFKFB1, PGK1, PGRMC1, PHEX, PHF6, PHF8, PHKA1, PHKA2, PIGA, PIM2, PIN4, PIR, PJA1, PLP1, PLP2, PLS3, PLXNA3, PLXNB3, PNCK, PNMA3, PNMA5, PNMA6A, PNMA6F, PNPLA4, POF1B, POLA1, PORCN, POU3F4, PPEF1, PPP1R3F, PQBP1, PRAF2, PRDX4, PRICKLE3, PRKX, PRPS1, PRPS2, PRRG1, PRRG3, PSMD10, PTCHD1, PUDP, PWWP3B, RAB33A, RAB39B, RAB40A, RAB40AL, RAB41, RAB9A, RAB9B, RAI2, RAP2C, RBBP7, RBM10, RBM3, RBM41, RBMX, RBMX2, RENBP, REPS2, RGN, RIBC1, RIPPLY1, RLIM, RNF113A, RNF128, RP2, RPGR, RPL10, RPL36A, RPL39, RPS4X, RPS6KA3, RPS6KA6, RRAGB, RS1, RTL5, RTL8B, RTL9, SASH3, SAT1, SATL1, SCML1, SCML2, SEPTIN6, SERPINA7, SH2D1A, SH3BGRL, SH3KBP1, SHROOM2, SHROOM4, SLC10A3, SLC16A2, SLC25A14, SLC25A43, SLC25A5, SLC25A53, SLC25A6, SLC35A2, SLC38A5, SLC6A8, SLC9A6, SLC9A7, SLITRK2, SLITRK4, SMARCA1, SMC1A, SMIM10, SMPX, SMS, SNX12, SOWAHD, SPACA5, SPIN3, SPIN4, SPRY3, SRPK3, SRPX, SRPX2, SSR4, STAG2, STARD8, STK26, STS, SUV39H1, SYAP1, SYN1, SYP, SYTL4, SYTL5, TAB3, TAF1, TAF7L, TAF9B, TBC1D25, TBC1D8B, TBL1X, TCEAL1, TCEAL2, TCEAL3, TCEAL4, TCEAL6, TCEAL7, TCEAL8, TCEAL9, TCEANC, TENM1, TEX11, TFE3, THOC2, TIMM17B, TIMM8A, TIMP1, TLR7, TLR8, TMEM164, TMEM185A, TMEM187, TMEM255A, TMEM35A, TMEM47, TMLHE, TMSB15A, TRAPPC2, TREX2, TRMT1, TRMT2B, TSC22D3, TSPAN6, TSPAN7, TSPYL2, TSR2, TXLNG, UBA1, UBE2A, UBL4A, UBQLN2, UPF3B, UPRT, USP11, USP27X, USP9X, UTP14A, UXT, VAMP7, VBP1, VCF2, VEGFD, VMA21, VSIG4, WAS, WDR13, WDR44, WDR45, WNK3, WWC3, XG, XIAP, XK, XKRX, XPNPEP2, YIPF6, YY2, ZBED1, ZBTB33, ZC3H12B, ZC4H2, ZCCHC12, ZCCHC18, ZDHHC15, ZDHHC9, ZFP92, ZFX, ZIC3, ZMAT1, ZMYM3, ZNF157, ZNF182, ZNF185, ZNF275, ZNF280C, ZNF41, ZNF449, ZNF630, ZNF674, ZNF711, ZNF75D, ZNF81, ZRSR2
Column: 41467_2022_30352_MOESM3_ESM.xlsx-Supplementary_Data_5-Supplementary_Data_5_TPM_values_of_X-linked_genes_in_Bonobo
Caption: [Monodelphis domestica], using prototherian (monotreme) species (platypus [Ornithorhynchus anatinus] and echidna [Tachyglossus aculeatus]) as outgroups7,7**1**  Supplementary Data 1-12

Genes (548): ABCB7, ABCD1, ACE2, ACOT9, ACSL4, ADGRG2, ADGRG4, AFF2, AIFM1, AKAP17A, ALAS2, ALG13, AMELX, AMER1, AMMECR1, AMOT, ANOS1, AP1S2, APEX2, APLN, APOO, APOOL, AR, ARAF, ARHGAP4, ARHGAP6, ARHGEF6, ARHGEF9, ARMCX1, ARMCX2, ARMCX3, ARMCX4, ARMCX5, ARSD, ARSF, ARSL, ARX, ASB11, ASB12, ASB9, ATG4A, ATP11C, ATP2B3, ATP6AP1, ATP6AP2, ATP7A, ATRX, AVPR2, BCAP31, BCLAF3, BCOR, BCORL1, BEX1, BEX2, BEX3, BEX4, BGN, BMX, BRCC3, BRWD3, BTK, C1GALT1C1, CA5B, CACNA1F, CAPN6, CASK, CCDC120, CCDC160, CCDC22, CCNB3, CCNQ, CD99, CD99L2, CDK16, CDKL5, CENPVL3, CETN2, CFP, CHIC1, CHM, CHRDL1, CHST7, CITED1, CLCN4, CLCN5, CLDN2, CLIC2, CLTRN, CMC4, CNKSR2, COL4A5, COL4A6, COX7B, CSTF2, CTPS2, CUL4B, CXCR3, CYBB, CYSLTR1, DCAF12L2, DCX, DDX3X, DGKK, DHRSX, DIAPH2, DIPK2B, DKC1, DLG3, DMD, DMRTC1B, DNASE1L1, DOCK11, DRP2, DUSP9, DYNLT3, EBP, EDA, EFHC2, EFNB1, EGFL6, EIF1AX, EIF2S3, ELF4, ELK1, EMD, ENOX2, ERAS, ERCC6L, F8, F9, FAAH2, FAM120C, FAM133A, FAM156A, FAM156B, FAM199X, FAM3A, FAM50A, FAM9A, FANCB, FGD1, FGF13, FGF16, FHL1, FLNA, FMR1, FOXO4, FOXP3, FRMPD3, FRMPD4, FTSJ1, FUNDC1, FUNDC2, G6PD, GAB3, GABRA3, GABRE, GABRQ, GCNA, GDI1, GDPD2, GEMIN8, GJB1, GK, GLA, GLOD5, GLRA2, GNL3L, GPC3, GPC4, GPKOW, GPM6B, GPR143, GPR173, GPR34, GPRASP1, GPRASP2, GPRASP3, GRIA3, GRIPAP1, GRPR, GTPBP6, GUCY2F, GYG2, HAUS7, HCFC1, HDAC6, HDAC8, HDX, HEPH, HMGB3, HMGN5, HNRNPH2, HPRT1, HS6ST2, HSD17B10, HSFX3, HTATSF1, HTR2C, HUWE1, IDH3G, IDS, IGBP1, IGSF1, IKBKG, IL13RA1, IL13RA2, IL1RAPL1, IL2RG, INTS6L, IQSEC2, IRAK1, IRS4, ITGB1BP2, ITM2A, JADE3, KCND1, KDM5C, KDM6A, KIF4A, KLF8, KLHL13, KLHL15, KLHL34, KLHL4, KRABD4, L1CAM, LAGE3, LAMP2, LANCL3, LAS1L, LDOC1, LHFPL1, LONRF3, LPAR4, LRCH2, MAGED1, MAGED2, MAGED4B, MAGEE1, MAGEE2, MAGEH1, MAGIX, MAGT1, MAMLD1, MAOA, MAOB, MAP3K15, MAP7D2, MAP7D3, MBNL3, MBTPS2, MCF2, MCTS1, MECP2, MED12, MED14, MID1, MID1IP1, MID2, MMGT1, MORC4, MORF4L2, MOSPD1, MOSPD2, MPP1, MSL3, MSN, MTCP1, MTM1, MTMR1, MTMR8, MXRA5, NAA10, NALF2, NAP1L2, NAP1L3, NBDY, NDP, NDUFA1, NDUFB11, NEXMIF, NHS, NHSL2, NKAP, NKRF, NLGN3, NLGN4X, NONO, NOX1, NRK, NSDHL, NUDT10, NUP62CL, NXT2, OCRL, OFD1, OGT, OPHN1, OTC, OTUD5, P2RY8, PABIR2, PABPC1L2B, PABPC5, PAK3, PBDC1, PCDH11X, PCDH19, PCSK1N, PCYT1B, PDHA1, PDK3, PDZD11, PDZD4, PFKFB1, PGK1, PGRMC1, PHEX, PHF6, PHF8, PHKA1, PHKA2, PIGA, PIM2, PIN4, PIR, PJA1, PLCXD1, PLP1, PLP2, PLS3, PLXNA3, PLXNB3, PNCK, PNMA3, PNMA5, PNMA6F, PNPLA4, POLA1, PORCN, POU3F4, PPEF1, PPP1R3F, PPP2R3B, PQBP1, PRDX4, PRICKLE3, PRKX, PRPS1, PRPS2, PRRG1, PRRG3, PSMD10, PTCHD1, PUDP, PWWP3B, RAB33A, RAB39B, RAB40A, RAB40AL, RAB41, RAB9A, RAB9B, RADX, RAI2, RAP2C, RBBP7, RBM10, RBM3, RBM41, RBMX, RBMX2, RENBP, REPS2, RGN, RHOXF1, RHOXF2, RIBC1, RIPPLY1, RLIM, RNF113A, RNF128, RP2, RPGR, RPL10, RPL39, RPS4X, RPS6KA3, RPS6KA6, RRAGB, RTL5, RTL8B, RTL8C, RTL9, SASH3, SAT1, SATL1, SCML1, SCML2, SEPTIN6, SERPINA7, SH3BGRL, SH3KBP1, SHROOM2, SHROOM4, SLC10A3, SLC16A2, SLC25A14, SLC25A43, SLC25A5, SLC25A53, SLC35A2, SLC38A5, SLC6A8, SLC7A3, SLC9A6, SLC9A7, SLITRK2, SLITRK4, SMARCA1, SMC1A, SMIM10, SMIM10L2A, SMPX, SMS, SNX12, SOWAHD, SPACA5, SPIN3, SPIN4, SPRY3, SRPK3, SRPX, SRPX2, SSR4, STAG2, STARD8, STK26, STS, SUV39H1, SYAP1, SYN1, SYP, SYTL4, SYTL5, TAB3, TAF1, TAF7L, TAF9B, TBC1D25, TBC1D8B, TBL1X, TCEAL1, TCEAL2, TCEAL4, TCEAL5, TCEAL6, TCEAL7, TCEAL8, TCEAL9, TCEANC, TENM1, TFE3, THOC2, TIMM17B, TIMM8A, TIMP1, TLR7, TLR8, TMEM164, TMEM185A, TMEM187, TMEM255A, TMEM35A, TMEM47, TMLHE, TMSB15B, TMSB4X, TNMD, TRAPPC2, TREX2, TRMT2B, TRPC5, TSC22D3, TSPAN6, TSPAN7, TSPYL2, TSR2, TXLNG, UBA1, UBE2A, UBL4A, UBQLN2, UPF3B, UPRT, USP11, USP27X, USP51, USP9X, UTP14A, UXT, VAMP7, VBP1, VCF2, VEGFD, VMA21, VSIG1, VSIG4, WAS, WDR13, WDR44, WDR45, WNK3, WWC3, XG, XIAP, XK, XPNPEP2, YIPF6, YY2, ZBED1, ZBTB33, ZC3H12B, ZC4H2, ZCCHC12, ZCCHC18, ZDHHC15, ZDHHC9, ZFP92, ZFX, ZIC3, ZMAT1, ZMYM3, ZNF157, ZNF182, ZNF185, ZNF275, ZNF280C, ZNF41, ZNF449, ZNF630, ZNF674, ZNF711, ZNF75D, ZNF81, ZRSR2, ZXDB
Column: 41467_2022_30352_MOESM3_ESM.xlsx-Supplementary_Data_6-Supplementary_Data_6_TPM_values_of_X-linked_genes_in_Macaque
Caption: [Monodelphis domestica], using prototherian (monotreme) species (platypus [Ornithorhynchus anatinus] and echidna [Tachyglossus aculeatus]) as outgroups7,7**1**  Supplementary Data 1-12

Paper: PMC9095838 (part 1 of 2)
